Gene lists read by software from the paper's tables and supplementary files (Rummagene). Names were converted to human gene symbols, whatever the organism studied; row order is not kept.

Genes (8): TNFRSF8, CD19, TNFRSF17, ERBB2, TF, CD33, EGFR, CD22
Column: v1.xml-Table_1-Target_antigen

Paper: PMC13812962
